Gene lists read by software from the paper's tables and supplementary files (Rummagene). Names were converted to human gene symbols, whatever the organism studied; row order is not kept.

Genes (1855): A1BG, A2M, AAGAB, AAMDC, AARS1, AARSD1, ABCC2, ABCC4, ABCF1, ABCF3, ABHD14B, ABI1, ABLIM1, ABR, ABRACL, ACAP2, ACAT2, ACLY, ACO1, ACOT1, ACOT11, ACP1, ACSS2, ACTG1, ACTG2, ACTN1, ACTN4, ACTR10, ACTR1B, ACTR2, ACTR3, ACY1, ADAM10, ADAMTS6, ADARB1, ADCY6, ADH1C, ADH5, ADH7, ADHFE1, ADIRF, ADK, ADRM1, ADSL, ADSS2, AFAP1L1, AFDN, AFM, AGA, AGFG1, AGL, AGO1, AGR2, AGT, AHCY, AHCYL1, AHCYL2, AHNAK, AHNAK2, AHSA1, AHSG, AIFM1, AIMP1, AIMP2, AIP, AIPL1, AK1, AK2, AKNA, AKR1A1, AKR1B1, AKR1C1, AKR1D1, AKR7A2, ALAD, ALCAM, ALDH16A1, ALDH1A1, ALDH1A3, ALDH1L1, ALDH3A1, ALDH3A2, ALDH7A1, ALDH9A1, ALDOA, ALDOC, ALPL, AMBP, AMPD3, AMY2B, ANG, ANGPTL1, ANKFY1, ANKMY2, ANKRD28, ANP32A, ANP32B, ANPEP, ANXA1, ANXA11, ANXA2, ANXA3, ANXA4, ANXA5, ANXA6, ANXA7, ANXA8L1, ANXA9, AP1B1, AP1G1, AP1G2, AP1M2, AP2A2, AP2B1, AP2M1, AP3D1, AP3S1, APCS, APEH, APMAP, APOA1, APOA2, APOA4, APOB, APOBEC3A, APOC1, APOC3, APOD, APOE, APOF, APOH, APOL1, APOM, APRT, AQP5, ARAF, ARCN1, ARF1, ARF4, ARF5, ARF6, ARFGAP2, ARFGAP3, ARFGEF1, ARFIP1, ARG1, ARHGAP1, ARHGAP18, ARHGAP27, ARHGDIA, ARHGDIB, ARHGEF1, ARHGEF18, ARHGEF35, ARHGEF6, ARIH1, ARL1, ARL3, ARPC1A, ARPC1B, ARPC2, ARPC3, ARPC4, ARPC5, ARPC5L, ARPIN, ARRB1, ASAH1, ASAP2, ASL, ASMTL, ASPG, ASPH, ASPSCR1, ASS1, ATG3, ATG7, ATIC, ATM, ATOX1, ATP1A1, ATP1B1, ATP2A2, ATP5F1A, ATP5F1B, ATP5IF1, ATP5ME, ATP5PO, ATP6AP2, ATP6V1A, ATP6V1B1, ATP6V1B2, ATP6V1C1, ATP6V1D, ATP6V1E1, ATP6V1F, ATP6V1G1, ATP6V1H, ATRN, ATXN3, AZGP1, AZU1, B2M, B3GNT3, BABAM1, BAG1, BAG3, BAG6, BAIAP2, BAIAP2L2, BASP1, BAX, BBOX1, BCAP31, BCAS1, BCR, BDH2, BICDL2, BIN3, BKGD, BLMH, BLVRA, BLVRB, BMP3, BOLA2, BPNT1, BRAP, BRK1, BROX, BTD, BZW1, C11orf68, C12orf57, C19orf33, C1QA, C1QBP, C1QC, C1R, C1RL, C1S, C1orf116, C1orf50, C2, C3, C4A, C4B, C4BPA, C5, C6, C6orf132, C7, C8A, C8B, C8G, C9, CA13, CA2, CA8, CAB39, CACYBP, CAD, CALM1, CALML3, CALML5, CALR, CALU, CAMK1D, CAMK2G, CAMP, CAND1, CANT1, CANX, CAP1, CAPG, CAPN1, CAPN11, CAPN13, CAPN2, CAPN5, CAPNS1, CAPNS2, CAPS, CAPZA1, CAPZA2, CAPZB, CARD14, CARD16, CARD18, CARHSP1, CARMIL1, CARS1, CASP1, CASP14, CASP3, CASP4, CASP6, CASP7, CAST, CAT, CBFB, CBR1, CBR3, CBX3, CC2D1A, CC2D1B, CCAR2, CCDC124, CCDC146, CCDC150, CCDC22, CCDC6, CCDC88A, CCDC88B, CCS, CCT2, CCT3, CCT4, CCT5, CCT6A, CCT7, CCT8, CD14, CD163, CD177, CD2AP, CD44, CD55, CD59, CD5L, CD9, CD99, CDC37, CDC42, CDC42BPB, CDH1, CDK5, CDK6, CDKN2C, CDO1, CDV3, CEACAM5, CEACAM6, CEACAM7, CEP152, CEP290, CETN1, CFB, CFD, CFH, CFHR1, CFHR2, CFI, CFL1, CFP, CGN, CHI3L2, CHID1, CHKB, CHMP1A, CHMP1B, CHMP2B, CHMP4A, CHMP4B, CHMP5, CIAO2A, CIAPIN1, CIB1, CKAP5, CKB, CKMT1A, CLEC3B, CLIC1, CLIC3, CLIC6, CLINT1, CLIP1, CLN5, CLTA, CLTB, CLTC, CLTCL1, CLU, CMBL, CMPK1, CMPK2, CNBP, CNDP2, CNKSR1, CNN2, CNN3, CNOT1, CNOT12, COASY, COCH, COL6A1, COL9A3, COMT, COPA, COPB1, COPB2, COPG1, COPG2, COPS2, COPS3, COPS4, COPS5, COPS6, COPZ1, CORO1A, CORO1B, CORO1C, CORO7, COTL1, COX10, COX4I1, COX7A2, COX7C, CP, CPD, CPN1, CPNE1, CPNE3, CPPED1, CRABP2, CRIP1, CRIP2, CRISP3, CRK, CRNN, CRYAB, CRYL1, CRYM, CRYZ, CS, CSDE1, CSE1L, CSK, CSNK2B, CSRP1, CST1, CST3, CST4, CST5, CST6, CSTA, CSTB, CTBS, CTNNA1, CTNNB1, CTPS1, CTSA, CTSB, CTSC, CTSD, CTSG, CTSH, CTSL, CTSS, CTSZ, CTTN, CUL1, CUL2, CUL3, CUL4A, CUL5, CUTA, CXCL17, CYCS, CYFIP1, CYP8B1, CYRIB, CZIB, DAB2IP, DAG1, DAP, DARS1, DBI, DBNL, DCD, DCPH1, DCPS, DCTN1, DCTN2, DCTN3, DCTPP1, DCUN1D1, DCXR, DDAH1, DDAH2, DDB1, DDI2, DDT, DDX1, DDX19A, DDX39A, DDX39B, DDX3X, DEFA3, DENR, DERA, DES, DFFA, DHRS11, DHX15, DIAPH1, DKK4, DLST, DMBT1, DNAAF1, DNAH3, DNAJA1, DNAJA2, DNAJB1, DNAJB11, DNAJC3, DNM2, DNPEP, DNPH1, DPM3, DPP3, DPP4, DPP7, DPYD, DPYSL3, DRC10, DRG1, DSC2, DSG1, DSG2, DSP, DSTN, DTX3L, DUSP23, DUSP3, DYNC1H1, DYNC1I2, DYNC1LI2, DYNLL2, DYNLRB1, ECHDC1, ECHS1, EEA1, EEF1B2, EEF1D, EEF1E1, EEF1G, EEF2, EEFSEC, EFEMP1, EFHD2, EHD1, EHD3, EHD4, EIF1AX, EIF2AK2, EIF2S1, EIF2S2, EIF2S3B, EIF3A, EIF3B, EIF3C, EIF3D, EIF3E, EIF3F, EIF3G, EIF3H, EIF3I, EIF3J, EIF3K, EIF3M, EIF4A1, EIF4A2, EIF4B, EIF4G1, EIF5, EIF5A, EIF6, ELANE, ELMO2, ELOB, ELOC, EML2, EML4, ENO1, ENOPH1, ENSA, EP400, EPB41L1, EPHX2, EPPK1, EPRS1, EPS8L1, EPS8L2, ERAP1, ERCC2, ERICH5, ERMP1, ERO1A, ERP29, ERP44, ESD, ETF1, ETFA, ETFB, ETHE1, EVPL, EXOC3L4, EXOC5, EXOC8, EZR, F12, F13B, F2, F5, FABP5, FADD, FAH, FAM114A1, FAM3B, FAM3D, FARSB, FASN, FBLN1, FBLN2, FBP1, FBP2, FBXO2, FCGBP, FCRL3, FDPS, FGA, FGB, FGF18, FGG, FH, FKBP15, FKBP1A, FKBP2, FKBP4, FLII, FLNA, FLNB, FMOD, FN1, FN3KRP, FNTA, FOLH1, FOLR1, FTH1, FTL, FUCA1, FUCA2, FURIN, FUT6, FYN, G6PD, GAA, GALE, GALK1, GALM, GALNT11, GALNT3, GALNT6, GALNT7, GALT, GANAB, GAPDH, GAPVD1, GARNL3, GART, GAS6, GATD1, GBE1, GBP1, GBP2, GC, GCA, GCLC, GCN1, GCNT3, GDI1, GDI2, GDPGP1, GET3, GFPT1, GFUS, GGA1, GGCT, GGH, GGPS1, GIMAP2, GIPC1, GK3, GKAP1, GLG1, GLO1, GLOD4, GLRX, GLRX3, GLTP, GLUD1, GLUD2, GLUL, GLYATL1, GM2A, GMDS, GMFG, GMPPA, GMPPB, GMPR2, GNA14, GNAI1, GNAS, GNAT1, GNB1, GNB2, GNB4, GNG12, GNG5, GNPDA1, GOLM1, GOT1, GOT2, GP2, GPCPD1, GPD1L, GPHN, GPI, GPN1, GPR108, GPSM2, GPX1, GPX2, GPX3, GPX4, GRB2, GRHPR, GRK3, GRN, GSDMB, GSDMD, GSK3B, GSKIP, GSPT1, GSR, GSS, GSTA1, GSTA2, GSTK1, GSTO1, GSTP1, GSTT1, GSTZ1, GTF2IRD2, GUF1, GUK1, GYG1, H1-2, H1-4, H1-5, H1-8, H2AC14, H2AZ2, H2BC13, H2BC14, H3C15, H4C1, HABP2, HADHA, HAGH, HAL, HARS1, HBA1, HBB, HDAC6, HDDC2, HDGF, HDHD2, HDLBP, HEATR9, HEBP1, HEBP2, HEXA, HEXB, HGS, HINT1, HK3, HLA-B, HLA-DPB1, HLA-DRA, HMGN1, HNRNPA1, HNRNPA2B1, HNRNPC, HNRNPD, HNRNPH2, HNRNPK, HNRNPL, HNRNPM, HNRNPR, HOPX, HP, HPRT1, HPS5, HPX, HRG, HS1BP3, HSD3B7, HSP90AA1, HSP90AB1, HSP90B1, HSPA1A, HSPA4, HSPA5, HSPA6, HSPA8, HSPB1, HSPD1, HSPE1, HSPG2, HSPH1, HTRA1, HUWE1, HYAL4, HYOU1, IDE, IDH1, IFI16, IFI30, IFI35, IGBP1, IGFBP6, IGFBP7, IGLL5, IL18, IL18R1, IL18RAP, IL1RAP, IL1RN, ILF2, ILK, IMPA1, INPP1, INTS6L, IPO5, IPO9, IQGAP1, IQGAP2, IRAK4, IRGQ, ISG15, ISOC1, IST1, ISY1, ITGA1, ITGAD, ITGAM, ITGB2, ITIH1, ITIH2, ITIH3, ITIH4, ITPA, ITPR2, IVL, JCHAIN, JMJD7, JPT1, JUP, KARS1, KDM5B, KIAA0319L, KIAA1671, KIF13B, KIF1C, KIF21A, KIF26B, KIF2A, KIF3B, KIF5B, KLC1, KLC3, KLHL14, KLK10, KLK13, KLK7, KLKB1, KNG1, KNTC1, KPNA3, KPNB1, KRT1, KRT18, KRT6B, KYNU, LACRT, LAD1, LAMP1, LAMTOR3, LANCL1, LANCL2, LAP3, LASP1, LBH, LCMT1, LCN1, LCN10, LCN2, LCP1, LDHA, LDHB, LFNG, LGALS1, LGALS3, LGALS3BP, LGALS7, LGALS8, LGALS9, LGMN, LHPP, LIMA1, LIMS1, LIN7C, LMAN1, LMAN2, LMNA, LMNB1, LMNB2, LMO7, LPA, LPO, LRG1, LRRC26, LRRC47, LRRC59, LRRFIP1, LSM3, LSP1, LSR, LTA4H, LTF, LTN1, LUM, LXN, LYN, LYPD2, LYPD3, LYPLA1, LYPLA2, LYPLAL1, LYZ, LZIC, LZTFL1, MACF1, MACO1, MAMLD1, MAN1A1, MAP1S, MAP2K1, MAP2K2, MAP2K3, MAP2K4, MAP4, MAPK1, MAPK13, MAPK14, MAPK3, MAPRE1, MAPRE2, MARCKS, MAT2A, MAT2B, MAVS, MB, MCFD2, MCUB, MDH1, MDH2, MDK, MEAK7, MELTF, MESD, METAP1, MEX3A, MFGE8, MICAL1, MICALL1, MIEN1, MIF, MIF4GD, MMP10, MMP7, MMP8, MMP9, MNDA, MOB1A, MOCS2, MOCS3, MPO, MPST, MRI1, MRPL43, MSLN, MSMB, MSN, MSRA, MT-CO2, MT1X, MTAP, MTHFD1, MTPN, MUC1, MUC16, MUC4, MUC5AC, MUC7, MVK, MVP, MX1, MYCBP, MYD88, MYG1, MYH10, MYH14, MYH9, MYL1, MYL12A, MYL6, MYLK, MYO1C, MYO1D, MYO1F, MYO5A, MYO5B, MYO6, NACA, NAE1, NAGK, NAMPT, NANS, NAP1L1, NAP1L4, NAPA, NAPG, NAPRT, NARS1, NAXE, NCCRP1, NCK1, NCKAP1, NDRG1, NDRG2, NEBL, NECAP2, NEDD8, NEK9, NENF, NEU1, NFKB1, NFKBIB, NHERF1, NHLRC2, NIBAN1, NIBAN2, NIF3L1, NIT1, NIT2, NME1, NME2, NMI, NMRAL1, NOL3, NONO, NPC2, NPEPL1, NPEPPS, NPHP3, NPM1, NQO1, NRBP1, NSD1, NSF, NSFL1C, NT5C, NT5C2, NT5C3A, NT5DC1, NUBP1, NUCB1, NUCB2, NUCKS1, NUCLEOLIN, NUDC, NUDCD2, NUDT16, NUDT3, NUDT5, NUDT9, NUTF2, NXN, OAF, OARD1, OGDHL, OLA1, OPLAH, OPRPN, OPTN, ORM1, ORM2, OS9, OSBP, OSTF1, OTUB1, OXR1, OXSR1, P4HB, PA2G4, PAAF1, PABPC1, PACSIN2, PAFAH1B1, PAFAH1B2, PAFAH1B3, PAICS, PAK2, PAK4, PAM, PARK7, PARP4, PARVB, PAXX, PBDC1, PCBD1, PCBP1, PCBP2, PCMT1, PCNA, PCNP, PCOLCE, PCP4L1, PCYOX1, PCYT2, PDAP1, PDCD10, PDCD4, PDCD5, PDCD6, PDCD6IP, PDGFC, PDIA3, PDIA4, PDIA6, PDLIM1, PDLIM4, PDLIM5, PDXDC1, PDXK, PEA15, PEBP1, PEBP4, PEF1, PEPD, PEX11A, PEX19, PFDN1, PFDN2, PFDN4, PFDN5, PFDN6, PFKL, PFKM, PFKP, PFN1, PFN2, PGAM1, PGD, PGGT1B, PGK1, PGK2, PGLS, PGLYRP2, PGM1, PGM2, PGM2L1, PGM3, PGP, PHB1, PHB2, PHGDH, PHPT1, PHYHD1, PHYKPL, PI16, PI3, PICALM, PIGR, PIK3IP1, PIN1, PIP, PITPNA, PITPNB, PITPNM1, PKM, PKP4, PLA2G2A, PLAA, PLBD1, PLEC, PLEKHF1, PLEKHS1, PLG, PLIN3, PLOD1, PLPBP, PLS1, PLS3, PLTP, PMEL, PMM2, PNP, PNPO, PODXL, POLK, PON1, PPA1, PPCS, PPIA, PPIB, PPIH, PPIL1, PPIL3, PPL, PPM1A, PPM1B, PPM1H, PPP1CA, PPP1CC, PPP1R13L, PPP1R2, PPP1R27, PPP1R2B, PPP1R7, PPP2CA, PPP2CB, PPP2R1A, PPP2R2A, PPP2R5A, PPP2R5D, PPP3CA, PPP3R1, PPP4C, PPP4R1, PPP6C, PPT1, PRDX1, PRDX2, PRDX3, PRDX4, PRDX5, PRDX6, PREP, PRIM2, PRKAA1, PRKACB, PRKAG1, PRKAR1A, PRKAR2A, PRKCD, PRKCSH, PRMT5, PROM1, PRPS1, PRPSAP1, PRPSAP2, PRR4, PRRC1, PRSS22, PRSS8, PRTN3, PRUNE1, PRXL2B, PSAP, PSAT1, PSMA1, PSMA2, PSMA3, PSMA4, PSMA5, PSMA6, PSMA7, PSMB1, PSMB10, PSMB2, PSMB3, PSMB4, PSMB6, PSMB7, PSMB8, PSMB9, PSMC1, PSMC2, PSMC3, PSMC4, PSMC5, PSMC6, PSMD1, PSMD10, PSMD11, PSMD12, PSMD13, PSMD14, PSMD2, PSMD3, PSMD4, PSMD5, PSMD6, PSMD7, PSMD8, PSMD9, PSME1, PSME2, PTBP1, PTER, PTGES, PTGES3, PTGR1, PTGR2, PTK2, PTK6, PTMS, PTN, PTPA, PTPN11, PTPN23, PTPN6, PTPRS, PTRHD1, PUDP, PURA, PXN, PYCARD, PYGB, PYGL, QDPR, QNG1, QSOX1, RAB10, RAB11A, RAB11B, RAB14, RAB18, RAB1A, RAB1B, RAB25, RAB27B, RAB2A, RAB3D, RAB5A, RAB5B, RAB5C, RAB6B, RAB7A, RAB8A, RAB8B, RAB9B, RABEP2, RABGAP1L, RABGEF1, RABGGTA, RABGGTB, RABL6, RAC1, RACK1, RAD23B, RAN, RANBP1, RAP1A, RAP1B, RAP1GDS1, RARRES1, RARS1, RASA1, RASAL1, RBBP7, RBKS, RBP1, RBP4, RBX1, RCN1, RDX, REL, RELA, RELCH, RETN, REXO2, RFK, RHOA, RHOC, RHOG, RIGI, RIPK1, RNASE3, RNASE4, RNASEL, RNASET2, RNF14, RNH1, RNPEP, RO60, ROCK1, RPE, RPGRIP1, RPIA, RPL10, RPL10A, RPL11, RPL12, RPL13, RPL14, RPL15, RPL17, RPL18, RPL18A, RPL19, RPL21, RPL23, RPL23A, RPL26L1, RPL27, RPL27A, RPL28, RPL29, RPL3, RPL30, RPL32, RPL34, RPL35, RPL35A, RPL4, RPL5, RPL6, RPL7, RPL7A, RPLP1, RPLP2, RPN1, RPS10, RPS11, RPS12, RPS13, RPS14, RPS15A, RPS16, RPS17, RPS18, RPS19, RPS2, RPS20, RPS23, RPS25, RPS27L, RPS28, RPS3, RPS3A, RPS4Y2, RPS5, RPS6, RPS6KA1, RPS6KA3, RPS7, RPS8, RPS9, RPSA, RRBP1, RRM2B, RSU1, RTCB, RTRAF, RUVBL1, RUVBL2, RWDD1, RWDD4, RYR2, S100A10, S100A11, S100A12, S100A13, S100A14, S100A16, S100A2, S100A4, S100A6, S100A7, S100A8, S100A9, S100P, SAA1, SAA4, SAR1A, SAR1B, SASH1, SBDS, SBSN, SCEL, SCGB1D1, SCGB1D2, SCGB2A1, SCGB2A2, SCIN, SCRG1, SCRN1, SCRN2, SDC4, SDCBP, SDCBP2, SDF4, SEC13, SEC22B, SEC31A, SELENBP1, SELENOM, SERBP1, SERPINA1, SERPINA3, SERPINA4, SERPINA5, SERPINA6, SERPINA7, SERPINB1, SERPINB12, SERPINB13, SERPINB2, SERPINB3, SERPINB4, SERPINB5, SERPINB6, SERPINB8, SERPINC1, SERPIND1, SERPINF1, SERPINF2, SERPING1, SERPINI1, SET, SETD3, SETD7, SF3B1, SFN, SFRP1, SGTA, SH2D4A, SH2D4B, SH3BGRL, SH3BGRL3, SH3BP1, SH3GL1, SH3GLB1, SH3GLB2, SHMT1, SHPK, SHTN1, SIL1, SIRT5, SKIC3, SKP1, SLC25A6, SLC34A2, SLC38A10, SLC39A11, SLC6A14, SLIT3, SLK, SLPI, SMR3B, SMS, SNAP29, SNCG, SND1, SNF8, SNRPD3, SNRPE, SNRPG, SNX12, SNX18, SNX2, SNX27, SNX3, SNX5, SNX6, SNX9, SOD1, SOD2, SOD3, SORD, SPAG9, SPARCL1, SPINK5, SPINT1, SPOCK1, SPR, SPRR1A, SPRR1B, SPRR2A, SPRR3, SPTAN1, SPTBN1, SPTBN2, SPTBN4, SRI, SRM, SRP54, SRP68, SRP72, SRP9, SRPRA, SRSF3, SRSF6, SSB, SSH3, ST13, STAMBP, STARD10, STARD8, STAT1, STAT2, STAT6, STAU1, STEAP4, STIP1, STK24, STK26, STK38, STK39, STK4, STOM, STRAP, STUB1, STXBP2, SULT1A1, SULT1A2, SUMF2, SUMO2, SUMO4, SWAP70, SYAP1, SYNCRIP, SYNE1, SZRD1, TACC2, TACSTD2, TAGLN2, TALDO1, TARDBP, TARS1, TATDN1, TAX1BP3, TBC1D17, TBC1D2, TBC1D22A, TBCA, TBCB, TBCC, TBCD, TBCEL, TCN1, TCP1, TES, TF, TFF1, TGM2, TGM3, THEM5, THOP1, TIGD7, TIMP1, TIMP2, TINAGL1, TIPRL, TJP1, TJP2, TJP3, TKFC, TKT, TLN1, TMED10, TMEM109, TMOD3, TMSB4X, TMSB4Y, TNFAIP2, TNFSF13, TNPO2, TOLLIP, TOM1, TOR3A, TP53I3, TPD52, TPD52L2, TPI1, TPK1, TPM3, TPM4, TPMT, TPP1, TPPP, TPPP3, TPT1, TRADD, TRAF2, TRAF3IP2, TRAPPC3, TRIM16, TRIM21, TRIM23, TRIM25, TRIM26, TRIM29, TRIM3, TRIP10, TRIP6, TRIR, TSC22D1, TSC22D2, TSG101, TSLIG3C, TSN, TSNAX, TSPAN1, TSPO, TSSK3, TSTD1, TTC9, TTLL12, TTN, TTR, TUBA1A, TUBA1B, TUBA1C, TUBA4A, TUBB, TUBB2B, TUBB3, TUBB4A, TUBB4B, TUFM, TWF1, TWF2, TXN, TXNDC12, TXNDC17, TXNDC5, TXNL1, TXNRD1, TYMP, UACA, UAP1, UAP1L1, UBA1, UBA3, UBA5, UBA52, UBA6, UBA7, UBE2F, UBE2G1, UBE2H, UBE2I, UBE2K, UBE2L3, UBE2L6, UBE2M, UBE2N, UBE2V1, UBE2V2, UBE2Z, UBE3A, UBR2, UBR4, UBXN1, UCHL3, UFC1, UFD1, UFM1, UGDH, UGP2, UMPS, UNC45A, UPF1, UPK3BL1, UROD, USO1, USP14, USP47, USP5, USP9Y, UTRN, VAMP8, VARS1, VASP, VAV1, VBP1, VCL, VCP, VDAC1, VIM, VPS25, VPS26A, VPS28, VPS29, VPS35, VPS36, VPS4A, VPS4B, VTA1, VTCN1, VTN, VWA1, VWA5A, WARS1, WASF2, WASHC3, WDR1, WDR11, WDR20, WDR44, WDR77, WFDC12, WFDC2, WNK2, WNK4, XDH, XPNPEP1, XPO4, XPO7, XRCC5, XRCC6, YARS1, YKT6, YWHAB, YWHAE, YWHAG, YWHAH, YWHAQ, YWHAZ, ZBED11, ZC3H6, ZG16B, ZNF14, ZNF185, ZNF33B, ZNF428, ZNF587B, ZNF638, ZPR1, ZYX
Column: tvst-9-13-8_s004.xlsx-Sheet1-Gene_name
Caption: 4. The data obtained from LC-mass (either from adults or children) is included in **Supplementary Excels S1**  Supplement 4

Paper: PMC7718812
